Gene lists read by software from the paper's tables and supplementary files (Rummagene). Names were converted to human gene symbols, whatever the organism studied; row order is not kept.

Genes (18): ARNT BCL6 BTG2 CCND1 CCND2 CCNE2 CDK6 FASLG IFI27 INHBB KMT5A MET ODC1 PELI1 PTEN RHOB TIMP3 VEGFA
Column: 12864_2016_Article_3476.nxml--Direct_Target_s
Caption: according to two methods, eight key circRNAs (circ1778, circ1366, circ15, circ3, circ2099, circ1338, circ2077, circ**4**)  Key miRNAs during rat LRSMAD3HO-1SOCS3PTENAkt-

Paper: PMC5237265
